Source: Rummagene, which extracts columns of genes from supplementary tables. Genes are given as human symbols even where the study used another organism, and not in the table's order.

Genes (49): ACKR3, AEBP1, ANXA3, C3, CASP4, CCL13, CD9, CLEC3B, CLK1, CNDP2, COL1A2, COL3A1, CREB5, CSF1, CTSH, EFEMP1, ENPP2, FN1, FSTL1, GADD45B, GAS1, GDA, GPM6B, GPNMB, GREM1, ID3, IFI16, IGFBP6, IGFBP7, JUN, LY6E, MGST1, MMP3, NDRG1, NPC2, RARRES2, S100A16, SCARA5, SERPINA3, SLC43A3, SLIT2, SOD3, SULF2, TGFBR2, THBS2, TNXB, TWIST1, UGDH, UGP2
Column: Supplementaryfile1.docx-0-HumanGene

Paper: PMC12488636
